Paper: PMC3642023
Gene lists read by software from the paper's tables and supplementary files (Rummagene). Names were converted to human gene symbols, whatever the organism studied; row order is not kept.

Column: 2040-2392-4-8-S1.docx-2-Gene
Caption: whole-genome sequencing by Complete Genomics (CG) with over 50X coverage. In total, we identified 3,8**1**  Additional file 1: Table S1 Summary of variant calls generated from whole-genome sequence data on two probands. Table S2. A list of highly confident CNV calls generated by ERDS and shared by two probands. Conf refers to ‘confidence score’, and CN refers to ‘copy number’. Table S3. A list of prioritized exonic/splicing variants that are shared between two probands and are predicted to be deleterious. Table S4. A list of prioritized non-coding variants that are shared between the two probands  Click here for file
Genes (57): LIPK, GBA2, ERAP1, P2RY13, BAHD1, CWC22, DCTN1, CEP97, TKT, COASY, ABHD12B, MUC6, MUC4, PSD3, PLCD4, EFHC1, ICE1, DPP7, RFX6, AHNAK2, LRIT3, THSD4, EMG1, DNAH11, ZNF727, SIGLEC12, MYO7A, NOTCH2, NLN, ASMT, ZNF717, NIPBL, HAUS6, PLIN4, KRTAP16-1, MAML2, PTK2B, CPA2, ANK3, INTS12, RASAL3, DOP1A, CNBD1, PCDHGA11, SPATA31D1, SPTB, CCR5, GEMIN4, ZC2HC1C, WDFY4, NFXL1, HAVCR2, KNTC1, P4HA2, PROCA1, DNAH17, ABCA7

Column: 2040-2392-4-8-S1.docx-3-Gene_within_gene_or_distance_to_nearby_genes
Genes (23): E2F3, SMG6, SYT11, KCNA1, TRERF1, TNFSF13B, ACTG1, MOB3B, RAD51B, HIF1A, ARID5B, MEOX1, NCOA3, DUSP10, CYFIP2, MARCKS, SIRAL1, CBFA2T3, KNTC1, DTL, MED15, COQ5, TP53INP2
